Gene lists read by software from the paper's tables and supplementary files (Rummagene). Names were converted to human gene symbols, whatever the organism studied; row order is not kept.

Genes (15): IL2, IL9, IL6, IL7, IL15, CXCL10, CCL5, CCL2, IL17A, IL4, IL10, IL5, IL1RN, VEGFA, IL13
Column: 41598_2021_Article_190.nxml--Unnamed_0
Caption: During September and October **2**  Serum concentration (pg/ml) of cytokines, chemokines and growth factors (Wave 2). Results are expressed as median and range [25% percentile; 75% percentile] or number of cases (%). Jonckheere–Terpstra test was used to assess the trend between groups. The non parametric Kruskall Wallis test was applied to assess the difference among three groups followed by Mann Whitney U test for pairwise comparisonsGender, male n. (%)AgeIL-1βIL-1raIL-2IL-4IL-5IL-6IL-7IL-8IL-9IL-10IL-12 (p70)IL-13IL-15IL-17EotaxinFGF-bG-CSFGM-CSFIFN-γIP-10MCP-1MIP-1αMIP-1βRANTESTNF-αVEGFPDGF

Paper: PMC8531346
